Gene lists read by software from the paper's tables and supplementary files (Rummagene). Names were converted to human gene symbols, whatever the organism studied; row order is not kept.

Genes (9): PRPH2, IMPG2, PDE6B, USH2A, PRPF31, NR2E3, CHM, RHO, RPGR
Column: supplementary1_cercor_ninghetto_bhaf237.xlsx-Tab_1-Unnamed_8

Paper: PMC12418949
